Paper: PMC10103417
Gene lists read by software from the paper's tables and supplementary files (Rummagene). Names were converted to human gene symbols, whatever the organism studied; row order is not kept.

Column: 40104_2023_855_MOESM1_ESM.xlsx-Table_S15-Unnamed_10
Caption: biological replicates of each stage generated 4.42 billion clean paired-end reads in total (Table S**1**)  Additional file 1: Table S1. Hi-C library stats of CFM and CAM. Table S2. RNA-seq library stats of CFM and CAM. Table S3. Gene expression levels in CFM and CAM. Table S4. The first principal component (PC1) values of CFM and CAM at 1 Mb resolution. Table S5. The locations of topologically associated domains (TADs) of CFM and CAM at 40 kb resolution. Table S6. Stage-specific TAD boundaries of CFM and CAM at 40 kb resolution. Table S7. Loop list of CFM and CAM after merging loops at 5 kb and 10 kb resolutions. Table S8. ATAC-seq library stats of CFM and CAM. Table S9. Individual peak sets of four ATAC-seq samples. Table S10. Differentially accessible regions (DARs) between CFM and CAM. Table S11. Motif enrichment analysis of the differentially accessible regions (DARs). Table S12. Potential enhancers predicted by PSYCHIC at 25 kb resolution (FDR q-value < 0.05). Table S13. Landscape of cis-regulatory elements of cattle muscle genome based on ATAC-seq. Table S14. Stage-specific loops of cattle muscle. Table S15. E-P interactions involved in stage-specific loops. Table S16. Gene Ontology (GO) analysis of E-P genes in stage-specific loops using Metascape. Table S17. Motif enrichment analysis of E-P enhancers in stage-specific loops. Table S18. SRA ID of cattle used for selection sweep analysis. Table S19. Selection sweep signals (regions with ZFST > 3 were used for further analyses). Table S20. Genes and regulatory elements within sweep regions (ZFST > 3). Table S21. Fit-Hi-C loops (loops with FDR q-value < 0.05 were used for Fig. 5A). Table S22. Raw data of Dual-Luciferase reporter assay and PBM proliferation assay. Table S23. Primer sequences used in this study
Genes (133): AFF1, SNX17, KIAA2013, RBM20, HERC3, UCP3, ACTN2, MET, PPP3CC, SMAD7, NSG2, SLC9A1, CAP2, SLC29A3, PLCD4, DNER, IGLL1, IVNS1ABP, RNF6, LHX9, PLBD1, TMEM245, STC1, WIPI1, LNX1, OLA1, MST1, FN1, KCNK3, MR1, PWP1, LYSMD2, LGALS3, CHRD, PLOD1, CIB4, FBXW2, CD164, JPH1, COQ8A, RNF123, CFAP91, ATP11A, RHNO1, FNTB, HHLA1, CEMIP2, EIF2D, SGCE, ADGRL2, CUX2, EPHA3, ATP1B1, TMBIM1, RNF43, TMOD2, STX6, GRIN2B, CALHM5, HARBI1, ZBTB18, CHSY1, WWP1, FBXO32, ANAPC16, BTG1, IFT70A, PRCP, PURA, RFX6, GSG1, TSPEAR, RTL1, ADGRL3, ATG13, ODAD1, CAMK2D, CIMAP1C, SLC25A4, DGKE, CHRND, MORN3, TBX15, ZDHHC14, CHODL, TFEB, ETV6, MAPT, FEM1A, FRMD6, FOXM1, PEG10, CLMP, ETV1, CASD1, TSPAN16, MCHR1, ANKRD33B, HS6ST1, SH3RF3, EMP1, IGF2R, ACTN4, ELOVL6, THPO, ZNF423, GNPTAB, FHIP2B, GTF3C2, OS9, IFT54, HPCAL1, DDIAS, IMP3, ITM2B, SEC31B, SMARCAD1, EIF2B4, GYPC, CCL2, TIMP2, ASCC1, PLEKHF2, RAB11FIP4, FAM219B, SNF8, INHBB, CDK6, TMOD1, STRA6, IDO1, UBALD2, POFUT2

Column: 40104_2023_855_MOESM1_ESM.xlsx-Table_S17-Unnamed_2
Genes (126): HOXA10, FOXP2, HOXD13, POU4F3, FOXP1, SP2, HEY1, MAX, MYC, NEUROD1, MXI1, MSC, HLTF, IRF2, SNAI2, IRF1, POU5F1B, SP8, RUNX1, SPIB, HOXB13, ZNF263, NFIL3, FOXD2, TGIF2, MEF2D, KLF16, KLF9, NFIC, HNF1A, BHLHE23, GATA5, SP4, TCF4, POU3F3, FOXB1, NFATC2, LMX1B, NHLH1, JUND, ID4, FOXI1, BARHL2, FOSL2, JUN, ESR2, MEF2B, POU2F1, POU4F2, GATA2, FOXF2, FOXC1, REL, DBP, ERG, FLI1, HLF, KLF4, ZNF24, IRF8, IRF3, MEF2A, ZBTB18, GSX2, FOXK2, CTCFL, FEV, TFAP4, FOXO4, ETV2, NRL, FOXA1, FOXP3, IRF7, RREB1, OLIG3, ZNF143, FOXL1, KLF14, FOXD1, MYCN, TBX15, POU4F1, FOSL1, TEF, FOXC2, TBX5, HNF1B, ATF7, CLOCK, BHLHE40, ZNF384, PROP1, CTCF, FOXK1, MNT, FOXO6, POU3F1, HEY2, GATA3, SOX10, E2F6, TCF3, GATA6, MYF6, FOXG1, MEF2C, FOXO3, TBP, IRF9, FIGLA, RBPJ, ELK3, SP3, KLF5, STAT3, TBX4, SIX1, SP1, DMRT3, ETV4, OLIG2, RUNX3, SIX2, JUNB, ASCL1

Column: 40104_2023_855_MOESM1_ESM.xlsx-Table_S20-Unnamed_3
Genes (413): NKIRAS2, SLC20A2, ADAMTS6, WNK1, EXOC3, BCAS3, ALG14, KLK12, CCR3, RFC1, PTH2R, LAT, CXCL3, TMEM87B, KLK10, ATXN7L3, ACO2, B4GALNT3, HMGA2, NEK3, CRNKL1, QRICH1, PPP2R2B, PPP4R3B, FGFR2, CREB3L3, IFT25, CAB39L, NINJ2, GRIK1, DPP9, SPAG6, MANEA, ZNF804B, SARDH, GPATCH8, TMEM156, CWC27, CORT, CFAP61, RNF212, TICAM1, TMT1B, TMEM59, MAP2K2, TMBIM4, SART3, RIN2, ZBTB7A, CTC1, WWOX, MACROD1, SLC25A20, SUPT3H, KIAA0040, DESI1, CCDC7, TOB2, DNAH2, CFDP1, MRC2, MSRB3, CACNA2D3, DNM3, TULP3, CLYBL, CCDC141, CACNA2D2, ZNF771, NCOA2, MISP, KLK1, EDRF1, TLK2, PHACTR4, ATP5ME, COL23A1, LONRF2, MME, SEMA3B, UBE4B, MAMDC2, XPO6, ABHD12, NAA20, CCDC3, CACNA2D4, TAC3, KCTD13, RCCD1, SREK1IP1, SIL1, CHD3, MICU1, ESYT2, MED13, CENPM, SH3GL2, DNAJC18, SPRYD4, RELN, SGIP1, MEIS1, TMEM68, NDUFA6, PIK3CD, NT5M, CIMAP1D, DNAJC1, RANBP3, C1RL, TANC1, TAF12, EXD2, METTL16, RNF180, LYN, SKIDA1, CNGA3, FICD, COX4I1, ECSCR, PLBD1, DGKB, DNAJC13, SHISAL2B, KDM4B, MIS12, PIP4K2A, GHSR, KDM5A, KANSL1, MLNR, NACA, RBM6, SCAPER, KCNQ2, MASP2, SKAP1, SYNDIG1, GARIN2, RALGAPA2, LZIC, SEMA6A, JAK2, SHMT1, INPP4A, FAAP20, RTN4RL1, OLIG2, PTGES3, PDE6B, PIAS4, PTPRN2, DPYD, KLK9, CYTH4, TMIGD2, STAP2, HABP4, ACTA2, SLC12A7, SGSM2, MADCAM1, BLM, RCL1, ARFGEF3, ZNRF1, ADAMTSL1, SUGCT, SPSB1, PPWD1, SBK1, CENPS, VMAC, STRA8, UNC13B, ZNF644, TEF, RBP7, LRTM2, PFAS, WDFY4, EYA1, KIAA1217, EZH1, CKAP2, DNASE1L3, CXXC5, SMC1B, ASRGL1, VGF, SFI1, CTNNBIP1, PSD2, COL25A1, HSD17B3, FNDC3A, KCNT2, INSL6, SESN2, SLC9A3, AHDC1, IL23A, CPNE4, NEMP1, PAN2, GLS2, GLIS1, PITPNC1, RAC2, GRIN1, GAS1, MATR3, ERC2, RAB42, ZC3H7B, TPGS1, RAD52, EMC8, ACKR5, MYO7B, MRTFA, VPS13B, NEK5, ACKR4, MDFI, ATE1, CYP26A1, NLRC5, ZNF706, HSPH1, RCC1, DNAI7, UPF2, WDR19, NCOR2, CACNA1C, ERBB4, TRNAU1AP, SHC2, MIP, STING1, STK3, NDUFA11, P2RY1, SCIMP, PPP1R2, TLN2, FLRT1, SMIM33, WASF2, EBPL, HDGFL2, PGM1, CDK13, GNAT1, CLSTN1, MNT, TCEANC2, GMEB1, SND1, PLCB1, STAT2, LSMEM2, PSME3, TAFA1, GRAP2, RBM19, LRRC25, TMEM201, SPP1, SLC4A1, R3HDM2, IQGAP1, JMJD1C, LPCAT1, KLK8, PAFAH1B1, MICAL3, CPT2, CHAF1A, NTPCR, RUNX2, DCTPP1, BMPER, ARMC3, VIPR2, NCAPG2, KLHL5, SLC49A3, ATP6V0A1, SLC38A3, OTOR, KLK11, CNTNAP1, CDC14B, YTHDF2, ADA2, BCAR1, GBP4, NEBL, RGS7BP, GLRA3, B4GALNT1, GUCY2C, CACNG2, RAB5C, CDC34, KIF6, UBE2D2, VAV2, L3MBTL2, UGDH, SOS2, ANKRD16, SLC25A33, XRCC6, KLK7, ERMP1, CNTNAP4, ITGA11, PAX5, SLC44A3, IFRD2, RIBC2, PDCD1LG2, NEGR1, KLB, DNMT1, DERL2, FBN3, ALOX15B, VPS13A, PHETA2, KLK15, XKR4, SPATS2L, RNF227, NMNAT1, PRKCZ, PLIN4, CCDC77, DAPK3, KDM6B, PLGRKT, EVI5, KIF3C, DNAJC7, PDCD6, PLPP4, TTN, MYL5, CCDC15, WSCD2, DNAH1, VPS36, NUP214, MYO1A, SVOP, HELB, FGR, RANGAP1, UNC45A, LRRC4, IFNAR2, TNRC6B, USP24, TSPAN9, PCSK5, PYM1, SLC9A1, PLAG1, ACAD11, IQSEC3, LEMD3, ZBTB39, EXOC6, MLLT10, FAM114A1, CHADL, RNF14, ASIC2, THSD1, EFCAB13, NPY, ATP5F1B, PRIM1, PTCH1, SIRT6, TCF20, DPYSL3, GDI2, RFTN1, PLIN3, SFMBT1, PHF5A, UBTF, UBXN6, FSD1, DYNC2I1, GRIP1, NXPH1, DNAJC8, AHRR, BAZ2A, IRAK3, ADRB3, ABTB2, NAGA, KCNH6, SMDT1, RBMS2
